Source: Rummagene, which extracts columns of genes from supplementary tables. Genes are given as human symbols even where the study used another organism, and not in the table's order.

Genes (15): UNCX, SHROOM3, CPS1, BCAS3, SLC43A1, SLC22A2, LRP2, GCKR, PRKAG2, TFDP2, ALMS1, NFATC1, PHTF2, WDR72, PIP5K1B
Column: main.nxml--Locus
Caption: genome-wide-significant evidence of association with eGFR (p < 5 × 10−8) in trans-ethnic meta-analysis (**Table 1**)  Loci Attaining Genome-wide-Significant Evidence of Association (p < 5 × 10−8) with eGFR in Trans-ethnic Meta-analysis of 71,638 IndividualsEffectaSLC43A1SHROOM3PDILT-UMODUNCXGCKRBCAS3SPATA5L1-GATMALMS1CPS1WDR72PIP5K1BPRKAG2DAB2-C9LRP2SLC22A2LOC100132354-VEGFADCDC5-MPPED2NFATC1PHTF2TFDP2

Paper: PMC5011075
